Gene lists read by software from the paper's tables and supplementary files (Rummagene). Names were converted to human gene symbols, whatever the organism studied; row order is not kept.

Genes (87): CR1 CFHR1 CR2 CFHR3 CD55 FGA C3 SERPINA5 PLG FGG CD46 MBL2 ITGAX BDKRB2 SERPINA1 PROCR PLAT FGB F13A1 F13B ITGB2 C3AR1 C1S C2 C6 C5AR1 C4BPA KLKB1 C1QA F2RL2 TFPI F2RL3 A2M CLU CFB C5 CFD CFHR2 MASP2 SERPINE2 CFH C4BPB F11 F2R VTN KNG1 SERPINE1 VSIG4 MASP1 F2 C1QC C4A BDKRB1 THBD F7 C8B F3 C4B_2 CFHR4 PLAUR C9 SERPINB2 VWF CFI PROC F5 F12 C8A CPB2 F9 SERPINC1 PROS1 ITGAM F8 CR1L CD59 C1QB SERPIND1 SERPING1 C4B CFHR5 PLAU C7 C1R SERPINF2 F10 C8G
Column: supplementary_table_s1_elag007.xlsx-Sheet1-id

Genes (526): DAPK1 HLA-DQA1 ATP10A PPARG CTSL RSPO3 MXD1 BCAT1 FOXD2 DNASE2B ZNF586 BST1 ARHGAP9 MAFB SAMSN1 IRF8 HERC5 LCP1 NABP1 HS6ST2 RABGGTA KCNAB3 CD300A PROCR RBP4 MYO1F CORO1C SLC43A3 CAMTA1 TIPE2 IL1R2 CASP5 CD69 CLEC2B RASGRP1 IFFO1 RGS18 ZNF589 ARHGAP31 FPR1 SLITRK5 CMTM2 NLRC4 ADAMTSL4 SLC16A10 EMP3 G0S2 BRSK1 PLA2G4C MS4A4A GLDC IL10RA FCRLB HSF5 MRAS FKBP5 CXCL16 TMEM255A CELF2 CD5L CACNA2D3 CD52 DOK2 EGR3 FCGR3B METRNL LRRC75A HSD3B7 RCSD1 LAIR1 DDX60L TMSB4Y RNASE6 C2 PSTPIP2 STX1A SLC16A6 FCER1G RNASET2 VIM RGS1 CD1D CARD16 PLEKHA4 ITGB2 ABCG2 CD53 EPB41L3 TGFBI AOC3 CD4 HLA-DPB1 OGFRL1 SLAMF8 PLAUR DOK3 WIPF1 CLEC4D NR4A3 GPRIN3 APOC2 CXCR2 BMP2K S100A9 CYP2A7 IGFLR1 MS4A6A GLIPR1 S100A8 LSP1 PLBD1 SIGLEC1 CXCL8 NRP1 PARVG ZNF124 TBXAS1 ABCC2 CCL20 PDGFD FMNL3 FGR GM2A BTK GLUL PDE4B C1QB LILRB4 CD300LF ST3GAL2 CD80 MMP12 ACP5 PLA2G7 KCNA3 CD48 GRN AKT3 MMP19 ITIH5 MMD HLA-DQB1 CD14 TANGO6 CD84 TPK1 TREM2 CTSD FLNA MCEMP1 PLA2G15 PLEKHA2 NALCN ADCY7 SERPING1 SGCE OSCAR HMOX1 FUT4 ALOX5AP SUCNR1 DPEP2 HK3 UNC5A FTL ELMO1 IL1RN ARHGAP25 CSRNP1 BBOX1 RGS19 FUOM STAT5A LHFPL2 CD86 GPR183 FAM47B CLIC4 TIMP2 LAPTM5 ACSL1 PLEKHM2 HCST LIN7A LILRB2 AXL HAL SLC15A3 CD101 LONRF3 FGD2 EMILIN2 IKZF1 FOLR3 CPE UPP1 RAB8B LST1 RNASE2 TAGAP CYBB CLEC7A TLR8 EREG COL3A1 MEFV GTSF1 SIDT2 GLRX ARG1 CD33 GPR82 CPM BCKDHB SCD CD83 CD163 PTPRO CSF1R SERPINA1 C1orf54 CSF2RB ARHGAP22 HVCN1 PVALB SLC11A1 TNF TTLL7 TUBB6 LCP2 OPN3 CXorf65 SGPP1 FGL2 SNX10 CCNB2 TMCC3 PELI3 GLDN GIMAP4 SIGLEC5 MARCO PLAGL1 AIF1 MYH16 CXCL3 SNX30 ZNF442 TLR1 CLEC12A DAB2 OASL ALOX5 PKD2L1 ZEB2 ADAMDEC1 BHLHE41 PLXDC2 FCGR2B ALPK3 KCNJ9 IL12RB1 TRAM1L1 INHBA CPVL PRAM1 CENPE ZNF510 GMFG DSC2 IGSF6 SIRPB1 NR1H3 MYPOP DPYSL2 RAC2 AKAP5 PECAM1 COTL1 DBP PAG1 TNFRSF17 PROK2 WIPI1 CAMP CCL18 ANO5 OLR1 SULT1B1 CCL23 FAM228A FSCN2 MAN1A1 HCLS1 GPR85 SMIM17 KLLN MANBA IQSEC1 DYSF KLF8 CD37 PTPRC RELT CCL4 C1QC LILRB3 THEMIS2 NCKAP1L HTRA4 PDK4 PSAP TYROBP ITGAX SLA LACTB ARHGDIB MIOX FPR2 OSM RGS10 PIK3AP1 SLC2A12 ARID5A PRKACB CLEC4E PTGS2 UBASH3B ARPC1B FRMD4A ABCG1 S100A4 LY86 SCG2 ZBTB1 PLIN2 PLXND1 LGALS1 IL1B RTN1 C1QA LPXN ZSCAN12 ZNF671 HTR3B PMP22 FBP1 FCN1 CYP27A1 LPL ITGAL CYTIP HLA-DRA CRTAM PRAMEF11 C3AR1 JAKMIP2 SASH3 CXCR4 WDFY4 ATP6V1B2 IL2RG EVI2A NELL2 PIK3R5 FERMT3 RAD54B ALDH8A1 A2M GPR65 FABP3 MPEG1 HCK BANK1 PIK3CG PPP1R18 ECSCR CLIC2 TIAM1 ALDH1A2 AQP9 CXCL5 LDHC PPM1M TM6SF1 PLEK NCF4 ZNF480 DOCK8 FABP4 MNDA CCDC88A ALX1 TNIP3 TMEM170B MSR1 TLR7 SPARC FN1 RASEF LAT2 SOD2 SLC19A3 AP1S2 GPA33 THBS1 DOCK11 HSD11B1 VSIG4 NRM C1orf162 HHEX CHIT1 RAB42 MME CLEC5A CHI3L1 KMO ITGAM CTSZ ICOS TMEM52B PHACTR1 FMNL1 PTPN22 C11orf65 SLCO2B1 DCSTAMP SPI1 SOSTDC1 KIR2DL1 ASGR1 STON1 HP GSTO1 TRHDE TBC1D4 GYPC GABRB2 STAC SLC2A3 FLVCR2 SPP1 BCL2A1 C8B CTSW THBD GLRB SH2B3 BAALC EVI2B SLC1A3 TNFSF13B TFRC HLA-DQB2 SMIM21 MPP1 TLR4 BCAS3 SRGN PILRA ACO1 CCL2 GAB3 PTPRE SLC25A37 CR1 CD180 CLEC4A EGR2 ZNF438 SLC31A2 NFKBIA HAVCR2 APOD CPED1 CYSLTR1 TNFAIP6 KRT40 PROZ RBP7 APBB1IP MS4A7 HBEGF ARHGAP30 COLEC12 BLM TNFRSF1B MSN GPNMB NCF2 SMCO4 PCOLCE2 MS4A14 APOC1 TREM1 FGD5 CFD SLC47A1 FPR3 ABCA1 ASAP1 TFEC CCRL2 DOCK2 SLC24A4 APOBR CSF3R CCR1 IFNGR1 CEACAM8 FXYD5 PHLDA1 MOB3B LY96 CD36 NPL DOCK10 ANKRD2 SLC7A7 ADTRP CRTC3 CXCR1 PLEKHO2 CA2 ITPRIP
Column: supplementary_table_s2_elag007.xlsx-Sheet1-id

Genes (58): CDC42EP5 TCN1 TPSAB1 TMEM45A CLC APELA C3 CEACAM5 CPA3 TTC7B SCNN1G IFITM1 JCHAIN C16orf54 BPIFA1 SCGB3A1 CCL26 PHLDB2 CLCA1 KRT6A LTF CSF2RB DAPK1 PRR4 P2RY14 CYP2A13 CYP24A1 ANXA3 C6 S100A16 CST1 ITLN1 CXCL2 TFF1 UPK1B SERPINB2 SERPINB10 KIT GRP FHOD3 HBB AMY2B IGF2BP3 TMEM200A DPY19L2 SHISA2 IDO1 TIMP1 POSTN CST4 CD69 MUC5B H2BC12 WIF1 STEAP4 IFI27 TFF3 SLC16A6
Column: supplementary_table_s3_elag007.xlsx-Sheet1-Symbol

Paper: PMC13513769
